Paper: PMC12851719
Source: Rummagene, which extracts columns of genes from supplementary tables. Genes are given as human symbols even where the study used another organism, and not in the table's order.

Column: medi-105-e47315-s001.xlsx-Supplementary_Table_S2-Unnamed_3
Genes (579): ABL2, ACADS, ACVR2A, ACVR2B, ACY1, ADAMDEC1, ADGRE2, ADGRG5, ADPRH, AHSP, AIF1L, AIMP1, AKAP7, AKR1B10, AKT2, ALK, ANAPC10, ANKRD27, ANXA2, ANXA3, ANXA8, ANXA9, APBB1, APOA1, APOC3, APOD, ARF5, ARF6, ARHGAP36, ARHGEF2, ARHGEF7, ARL15, ART4, AS3MT, ASTL, ATP1B3, AURKB, AXIN2, B3GNT6, B4GALT3, BACH1, BARD1, BATF, BCAR3, BCL2L1, BCL2L10, BCL6, BDP1, BIRC5, BLMH, BMP10, BMP3, BMPR1B, BPIFA1, BPTF, BRDT, BSG, BTG2, BTLA, BTNL3, C1D, C1orf115, C20orf173, C3orf18, C5orf63, CA3, CA4, CA5B, CA7, CABP7, CAMK1D, CASS4, CAV2, CBX5, CCDC51, CCDC90B, CCL2, CCL26, CCNA2, CCNB1, CCNB2, CD164L2, CD1A, CD79B, CD8B, CD9, CDH15, CDH2, CDH6, CDHR1, CDKN2C, CEACAM19, CEBPB, CFHR1, CFHR2, CFL1, CHEK1, CKAP2, CKAP4, CLCA2, CLEC10A, CLEC4A, CLEC7A, CLN5, CLPSL2, CNRIP1, CNTF, CNTNAP2, CNTNAP5, COA3, COL23A1, COL25A1, COL6A5, COLEC11, COLGALT2, COPS7B, COTL1, COX4I2, CP, CPA2, CPA4, CPN1, CPT1B, CRABP1, CRH, CRIPT, CRYGS, CRYZL1, CSF3, CSF3R, CSGALNACT2, CSNK2A2, CSNK2B, CT55, CTNNA2, CTNNB1, CTSC, CUTC, CX3CL1, CYB561D1, CYB5R1, CYGB, CYP3A4, CYTH2, DCAF5, DCUN1D5, DDAH1, DDIT4, DEFB1, DEFB107A, DEFB118, DGCR2, DHPS, DHX9, DKKL1, DLK1, DNAI1, DPY30, DSC2, DSG1, DUSP16, DUSP26, DUSP4, DUSP6, DYRK3, ECE1, ECM1, EDA, EDC4, EDF1, EFNA3, EHF, ELL, ENG, ENOX1, ENTPD1, ENTPD3, EPHA2, ERCC1, ERLIN1, ESRP1, ETFA, ETS2, EVA1B, EVL, EXTL2, F9, FABP9, FAM162B, FATE1, FBL, FBLN1, FBP2, FCRL3, FGB, FGF5, FGF8, FGL1, FIBCD1, FLRT3, FLT3, FLT3LG, FMOD, FN1, FNDC4, FOXG1, FOXM1, FOXO3, FRS2, FSHB, FUT2, GAL, GAL3ST1, GAL3ST2, GALE, GDA, GDF10, GFRA3, GHRH, GHRL, GJA1, GJD2, GMNN, GNG11, GOSR2, GPC6, GPR26, GPT, GRB14, GRB7, GRID1, GULP1, HBQ1, HDAC8, HEPACAM2, HIF1AN, HIPK3, HK1, HK3, HMGCS2, HNF4A, HRK, HS3ST3B1, HS6ST1, HSD17B11, ICAM1, IER3, IFIT2, IFNA16, IFNA5, IFNG, IFNL2, IGDCC3, IGSF9B, IHH, IL10RA, IL12RB1, IL13, IL17B, IL1RN, IL21, IL22RA1, IL23R, IL26, IL34, IL37, IL3RA, IL4, IL7R, INHBA, IQCF3, IRF1, ISOC1, ITGB5, ITM2B, ITM2C, JARID2, JUN, KAZALD1, KCNE5, KCNIP4, KCNMB3, KCNN1, KCTD5, KDSR, KIF16B, KIR2DL1, KLHL13, KLK12, KLK4, KLK9, KREMEN2, KRT17, KRT19, KRT7, LAMA4, LCMT1, LCN10, LIF, LNX1, LRFN1, LRRC15, LRRC25, LRRC3B, LRRC74A, LRRK2, LRRTM4, LRTM2, LSM4, LTA4H, LTBR, LYPD1, MAD1L1, MAD2L1, MAFG, MAGEA3, MAGEA8, MAP2K3, MAP2K6, MASP1, MCM6, MECP2, MED4, METTL1, MGA, MGAT4A, MGP, MICALL2, MMP8, MMRN2, MOCS3, MPP7, MPZL2, MRAP, MRPL21, MRPL32, MRPL34, MRPL55, MSH2, MST1, MST1R, MSTN, MTMR1, MUC1, MX1, MYCT1, MYOM3, MYRF, MYZAP, NAALADL1, NAE1, NAGS, NAP1L4, NCOA2, NDC80, NDNF, NEDD9, NEFH, NEGR1, NETO1, NEURL1, NFATC1, NFATC4, NGRN, NISCH, NLRP4, NNAT, NODAL, NOTCH1, NOTCH3, NOTUM, NPIPB3, NPM1, NPPA, NPTX2, NR1D1, NR1H2, NRXN1, NRXN2, NTRK1, NTRK2, NXPH3, OCIAD1, ODC1, OLFM3, OPTC, OSM, OSTM1, OTC, OTUD5, PAIP1, PALM, PAPPA, PARK7, PARP16, PAXIP1, PBK, PCDHB10, PCDHB2, PCDHB7, PCK1, PDCD1, PDE4D, PDGFC, PDZD7, PECAM1, PEX26, PGLYRP3, PGRMC2, PHGDH, PI15, PIK3CG, PITPNA, PKDCC, PLA2G10, PLG, PLIN3, PMS2, POLE3, POLR1C, POLR3F, PPARGC1A, PPIB, PPIL2, PPP1R8, PPT1, PRDM1, PRDX4, PRDX5, PRG2, PRG3, PRKAR1B, PRNP, PRRG1, PRSS35, PSG11, PSG2, PSG5, PTGR2, QRFP, RAB14, RAB27B, RAB3A, RABEPK, RAD51, RAET1G, RAPGEF5, RBM24, RCN3, RDH16, RELT, RERG, RFNG, RGS19, RGS3, RGS5, RGS8, RHPN2, RLN2, RNASE10, RND1, RNF122, RNF149, RNF43, ROS1, RPA2, RPS10, RPSA, RRAS, RXFP1, S100A3, SATB2, SAYSD1, SCARA3, SCN4B, SCO1, SDC3, SEMA4B, SERAC1, SERPINI2, SFRP2, SFTA2, SH3BGRL, SHISA2, SHMT1, SIGLEC6, SKIL, SLC14A1, SLC26A11, SLC30A3, SLC41A2, SLIT1, SMIM10, SNAPIN, SNRPD3, SNRPF, SNX7, SPDEF, SPINK14, SPOCK3, SPSB1, SRP14, SSR1, ST6GALNAC1, ST8SIA6, STAB2, STAR, STAT5B, STIM1, STK16, STK17B, SYNCRIP, SYT7, SYTL4, TAC4, TAF10, TCL1B, TEAD4, TFF3, TFIP11, TGFB1, THRA, THTPA, TJP1, TMCC3, TMEM185A, TMPO, TMPRSS11A, TMPRSS15, TMX2, TNFRSF13C, TNFSF10, TNFSF18, TNNT3, TNS4, TOMM20L, TP53, TP53I11, TPD52L1, TPK1, TPM2, TRABD, TRADD, TRAF1, TRAF4, TRAPPC3, TRAPPC5, TRIL, TRIM3, TSPEAR, TSR3, TXNDC15, TXNIP, TYMS, TYRO3, UBA2, UBE2A, UBE2G2, UBE2T, UBXN4, UMODL1, USP21, USP25, UTS2, VLDLR, VPS28, VPS4B, WFDC1, WFDC10A, WFDC5, WNT10A, YIPF6, ZFYVE27, ZNF175, ZNF18, ZNF275, ZNF276, ZPBP, ZWILCH

Column: medi-105-e47315-s001.xlsx-Supplementary_Table_S3-Unnamed_3
Genes (337): A1BG, ACVR2A, ADGRE2, ADH4, AIF1L, AIMP1, AKT2, ALDOB, ALDOC, ANKRD27, ANXA2, APOD, ARF5, ARF6, ARHGAP36, ARL1, ARMC5, ART4, ATP13A1, ATP1B3, AURKB, B3GALT1, B3GNT6, B4GALT3, B4GALT6, BACH2, BATF, BCAR3, BCL2L1, BCL6, BLMH, BMP10, BMP3, BMP8B, BPIFA1, BPTF, BSG, BTG2, C1QL2, C20orf173, C3orf18, C5orf46, C5orf63, CA10, CA3, CA4, CA5B, CARD18, CAST, CCL1, CCL26, CCNA2, CD8A, CD8B, CDH2, CDH8, CEL, CFD, CFHR1, CFHR2, CFL1, CHEK1, CKAP2, CLCA2, CLEC10A, CLEC7A, CLN5, CNTN2, COA3, COL10A1, COL25A1, COLEC11, COPS7B, COTL1, COX4I2, CP, CPA4, CPM, CRIPTO, CRYZL1, CSF3, CSF3R, CSNK2A2, CTNNB1, CTSC, CUTC, CX3CL1, CXCL9, CYB561D1, CYB5D2, DAP, DCAF5, DCP1A, DCUN1D5, DDIT4, DGCR6, DMKN, DNAJC17, DSC1, DSC2, DSG1, DUS2, DUSP16, DUSP6, EDA, EDIL3, EHF, ENTPD3, EPHA2, ESRP1, ETFA, EVA1B, EVL, EXTL2, F9, FABP9, FAH, FATE1, FGB, FGF8, FHL1, FIBCD1, FLT3, FMOD, FN1, FOXO3, FUT2, GAL, GBP6, GDF10, GKN1, GLUL, GMPR2, GP1BA, GPC3, GRID1, GRID2, GULP1, HAT1, HBQ1, HEPACAM2, HEPHL1, HERC1, HK3, HMGCS2, HNF4A, HOMER1, HOMER2, HS6ST1, HSCB, HSD17B14, ICAM1, ICAM3, ICAM5, IFNA16, IGSF9B, IHH, IL10RA, IL13, IL17B, IL21, IL22RA1, IL26, IL34, IL37, IL5RA, IL9, IMPDH1, INHBA, ISLR2, ISOC1, ITIH5, ITM2B, ITM2C, JARID2, KCNMB3, KCTD5, KLK6, KLK9, KRT19, LMAN2, LNX1, LRRK2, LRRTM4, LRTM2, LTBR, LYPD1, MAD2L1, MAGEA3, MAGEA8, MAP2K3, MASP1, MATN4, MDM2, MED4, METTL1, MGAT4A, MGP, MMP8, MOCS3, MPP7, MPZL2, MRAP, MRPL34, MSH2, MST1, MSTN, MYOM3, MYRF, NAALADL1, NAB1, NAE1, NAP1L4, NCAN, NCF2, NEFH, NFATC1, NID2, NMU, NOG, NOTCH1, NR1H2, NRXN1, NRXN2, NTRK2, ODC1, OPTC, OSM, PAK3, PARK7, PCDH10, PCDHB2, PCSK9, PDE4D, PDGFC, PGLYRP3, PHGDH, PI15, PIWIL1, PKDCC, PLXND1, POLR3F, POMK, PPARGC1A, PPIB, PPIG, PPP1R8, PRDX5, PRKAR1B, PRNP, PRPF6, PRRG1, PSG11, PSG2, PSG5, PTGES3, PZP, RAB14, RAB17, RAB3A, RAET1G, RAPGEF5, RBM24, RDH16, RELT, RFNG, RGS3, RGS5, RLN2, RNASE10, RND1, RNPEP, RPS10, RPSA, RRAS, RTN4R, RXFP1, SCG5, SCN4B, SDC3, SELE, SEMA4B, SERPINB8, SFRP4, SFTA2, SHC1, SHISA2, SIGLEC6, SLAMF6, SLC14A1, SNAPIN, SNRPF, SOD2, SPSB1, ST6GALNAC2, ST8SIA6, STAB2, STAT3, STAT5B, STIM1, SYNCRIP, TAF10, TF, TFF3, TGFB1, THTPA, TLR5, TMCC3, TMEM9, TNFRSF13B, TNFRSF13C, TNFSF10, TNR, TOMM20L, TP53, TP53I11, TPD52L1, TPM2, TRAPPC3, TXNDC15, TXNIP, TYRO3, UBA2, UBE2G2, UBXN4, UCK2, USP21, USP25, UTS2, VLDLR, WFDC1, WFDC10A, WFDC5, WNT10A, ZAP70, ZNF276, ZWILCH
